Paper: PMC4911374
Gene lists read by software from the paper's tables and supplementary files (Rummagene). Names were converted to human gene symbols, whatever the organism studied; row order is not kept.

Column: 401_2016_1550_MOESM5_ESM.xlsx-Table_4-Fast_isoform
Caption: Supplementary material 5 (XLSX 9 kb)
Genes (7): MYL1, MYH4, TNNI2, ATP1B2, ACTN3, ACTA1, ATP2A1

Column: 401_2016_1550_MOESM5_ESM.xlsx-Table_4-Slow_isoform
Caption: Supplementary material 5 (XLSX 9 kb)
Genes (9): TNNC1, MYL2, ATP1B1, ACTN2, ATP2A2, MYH7, TNNI1, ACTC1, TNNT1
